Paper: PMC5915092
Source: Rummagene, which extracts columns of genes from supplementary tables. Genes are given as human symbols even where the study used another organism, and not in the table's order.

Column: oncotarget-09-18548.nxml--Unnamed_0
Caption: to identify the sensitivity and specificity for the detection of CIN2+ and CIN3+ (Table **1A**)  Univariate analysis summarising the individual ability of each chemokine to predict the disease state based on two disease cut-offs –CIN2+ and CIN 3+ChemokineCCL2CCL3CCL4CXCL1CXCL8CXCL12
Genes (6): CCL2, CXCL1, CCL4, CCL3, CXCL8, CXCL12
